Paper: PMC11846247
Gene lists read by software from the paper's tables and supplementary files (Rummagene). Names were converted to human gene symbols, whatever the organism studied; row order is not kept.

Column: 13287_2025_4202_MOESM9_ESM.xlsx-C1_maker-Unnamed_0
Genes (1160): DAB2 RBP1 KPNA2 GALNTL5 PLA2G5 HRG TDRD1 SLC16A13 COL21A1 LRRTM3 THSD7B PPEF1 RARRES1 SLIT1 IL34 SNAP25 EGFR LRRIQ4 MT1G KCNN1 RORA SPC25 BIRC3 WDR93 KIF9 PTGES FUT2 PLA2G1B DAZL ODAPH LCN2 PLB1 NIBAN1 HJURP DENND2C BEX1 DDIT3 CCSER1 ANGPT4 GABRA2 SERPINB7 KCTD11 DPP10 CKB CLU SGSM1 ALX4 FBXO32 SGO1 SRGAP3 CTSL HKDC1 SIGLEC15 CCK TSHR PPP1R16B NOCT ZBTB38 UPK1B AURKB CASQ2 HSF5 IL1B NKAIN3 STXBP5L USP18 SERPINB4 GABRG3 IBSP IFI6 ART4 LGALS1 SLC24A4 AHNAK2 STMN2 EYA1 NFATC2 SHCBP1 FBXO5 KCNE4 PRR5-ARHGAP8 GARIN1B DEPP1 HAS2 SLC22A6 FGG ZC3H3 BOD1L1 TGM2 IRX3 ERRFI1 ARHGAP11A ZNF114 KRT17 F5 DUSP9 RBM20 LTB DRD3 NCAPG FUT3 MGAM2 APOF THY1 CLYBL MGP TFPI2 ELMO1 IL23A LRRC72 NEDD4L GTSE1 ATP13A5 ZNF425 INSIG1 GRXCR2 USP26 DRAXIN TDRD12 RRAD BST2 MT1E DUT BTK DNAJB9 NWD1 TSC22D1 BAZ2B VCAN CRX GDF1 ECM2 HLA-DQA1 MND1 FOXM1 MMP11 TGFB3 UBE2QL1 PPP2R2B ID3 IL33 SPHK1 AICDA FCGR2A PRXL2A BAMBI SOX17 TMEM114 EPB42 CALN1 CP ACSM5 H2AZ1 VSIG8 CIDEC ANKRD55 GRM8 HMMR ENTHD1 PCDHB4 ASIC5 ICAM1 PAPPA PLK1 GRAP BRCA2 SLC5A5 PIPOX TNFRSF11B WFDC2 ARL6IP1 SIGLEC9 SLC7A14 SPMIP7 P2RX1 PDPN HILPDA RRM1 KLHL21 AQP3 CDH20 WDR87 GPC3 UTP4 FGA ID2 NCAPH KCNH4 LHFPL4 CDHR1 ADGRG1 MT1X CXCR4 SH3TC2 KIF20A CDCA8 ATF3 PLAAT4 GJA1 NRG2 GABRA6 ANGPTL2 RRM2 IRS2 HELLS GSG1L CDC20 P2RX7 C2CD4A COL8A1 CRIP1 DUSP5 MMP26 MSR1 CKAP2L AMIGO2 KRTAP3-2 DHRS7C KIF23 SFRP1 DHFR PCDH9 TTC6 TSPAN11 CENPW BICRAL ANG TPM2 NUP210L MAD2L1 IGF2 ADAMTS18 TRANK1 TUBA1A ALDH1A3 GRIK1 SLC7A11 TK1 TXNIP C11orf16 CCN3 BTNL9 LMCD1 UPP1 SLC4A8 FBN2 GLT1D1 GNLY NASP GMFG NCAM1 DCLK1 TOP2A LY6E WNT9B PLEKHS1 ARL14 SLC34A2 IL36B NRXN3 BUB1 FAT4 SPOCK2 GCNA LY96 PMEPA1 TMEM196 KCTD19 PAX3 CDH8 SOX9 KCND2 CXCL10 SGO2 IL1RAPL1 TUBA1C SACK1A GPR15LG DOK6 GMNC VSTM5 DPYSL3 KIAA2012 PECAM1 SPNS2 AREG KIAA1671 INHBA PLAC1 TEKT5 DHRS9 PCDH15 NDRG4 KLK6 GALNT15 CLSPN SPINK1 SLCO2B1 GABRB3 KCNK6 PTPRG MAL ERBB4 IFI44L LRRC4C NNMT FST PRKCB LMX1B PAH CCN1 ISG15 ADIRF HPD RASSF10 SMC2 MEGF10 SVOPL DUSP6 SLC5A11 IMPA2 FXYD2 MYT1L MS4A2 SLC38A11 ARID5B CSTA HDAC4 FOSB TMIGD1 NAT16 ITGA9 IGFBP5 KLF6 GLIS1 IFIT3 OCM QPRT RNF17 ZC3H11D CFAP95 PLAU ITGB8 CLIC5 CD22 CYP1A1 CD163L1 EPHA3 CXCL11 CFAP97D2 IGFBP7 TNFSF10 SMIM35 MYOC S100A2 LCP1 SEMA3G GRID2 PPP1R15A VWC2L NCKAP5 PTX3 LAMC3 GRIA4 RIT2 EDN2 MYLK2 CXCL1 IKZF3 SLC5A9 ABCC4 ZNF628 CCNA2 CCDC80 DNAH2 SMYD1 NLGN1 SLC17A8 CPNE4 MT1A CFAP74 PTPRQ BMP8A VAMP5 DUSP4 NDC80 RAB7B HSPA5 KCNJ15 IPCEF1 HUNK CLDN4 RCAN3 BDNF C3 MAFF ARL4C LDLRAD4 SYNE1 GKN1 IL40 SLC6A3 RARRES2 TUBA1B ADAM18 MYO18B CALR C1orf141 TAS1R1 PI3 PTPN5 ANKRD1 GREM1 FLT1 CRELD2 GRIP1 DCLK2 KCNMB2 PIK3R5 GLOD5 SPACA7 TTC29 CCNB2 CXCL6 IRF4 TNFAIP6 BTG1 DCDC2 SPDL1 HAO1 OLFM2 MT3 APOA1 RHEX SYT17 NQO1 VGF RGS2 HSPB1 PCLAF CCL7 ABI3BP KNL1 HMOX1 ACOT11 ENTREP2 S100A7 GADD45G CPA4 SCN10A ANGPT2 RPL3L ATP13A2 INMT PDE1C TDRD5 TBX20 SPARC FGL1 NPTX1 GRIN2B ZNF385C SETX CSGALNACT1 BLNK CDA PPL SMIM28 FN1 FAM110B ITGA11 RAD51 COL3A1 IFI27 C1R NEFH H1-0 SST TJP3 PTTG1 LAMC2 GEM ANO2 ADAMTS1 RANBP3L KRT34 SIRPD KIF11 CNTN3 INPP5J SDK2 CYGB LAMA3 SLC25A18 LRTM3 IFIT1 SULT1C3 SDF2L1 MYBPC1 ITGAL KAT2B FAT3 UGT1A8 IDO1 COLEC12 POU2F3 NUF2 DGKB DIO3 H2AC21 CRISPLD2 PIWIL2 ASPM FABP6 CDKN1A HES1 PRR27 HYOU1 FXYD6 CENPU RERGL ESAM KLK8 PLXDC1 ERG SH2D3C HMGCLL1 ALDH1A1 TBX3 PPM1E SERPINB9 GATA2 NSD2 ANPEP FTH1 IL33R HERPUD1 MMP20 LRRN3 C1orf116 COX7A1 PAX7 CYP1B1 PCSK1 ADAMTS20 ITIH5 PLOD2 MCM4 ITK CLDN10 IL5 CMKLR2 PRDM16 ST8SIA4 TMPRSS6 MKX ORC6 TXK MT1H GDF6 GREM2 PKD2L1 NCAPG2 GRM6 SLC44A4 TGFBI SLC12A3 VCAM1 TCEAL2 KRT33B FAM163A BIRC5 FGF10 FILIP1 ELAVL4 KIFC1 CTXND2 CA6 CCNB1 KLK7 PDZK1IP1 ARHGAP15 ATAD2 KRT6A OTULINL KLK10 CECR2 MANSC4 SLC30A2 FABP3 TMEM132D EFCC1 CRYM CNTNAP5 CIB3 MKI67 ID1 MYO3B VIPR2 TTLL9 RSPH6A SOX4 TRDN LTF EFNA1 FABP4 IER3 BHLHE41 FLNC FTL TACSTD2 TPX2 CUX2 XIRP2 MMP9 PMP22 PJVK OPRD1 TPRN TTK TPM1 SQSTM1 FOXO1 DNAH3 PCNA EGFLAM DLGAP5 SNAI2 GAL LUM FSTL4 CXCL5 CCL18 H1-2 PADI2 CNMD TCIM INPP5D LGR5 HS3ST2 CCNA1 ALOX5AP CTNNA2 MYBL2 KIF14 CDKL2 CNTN4 FAM135B KRT16 ANGPTL4 TPH2 AHCYL2 CPXM2 ODC1 ZC3H7A UBE2T SLN COL19A1 SORCS1 SLC20A1 NR1H4 IL11 KCNK4 NHSL1 LYG2 EPCAM VIT CSMD1 GADD45A TRIM55 CACNG2 H2AX GDAP1L1 PTHLH C8orf34 LYPD1 TAGLN RAB39A HSPH1 SMIM5 SHOC1 RIMS2 ADGRG4 GREB1L BRINP3 FNIP2 CCL20 CEP55 PLK2 ADRA1A SLC27A6 ATP8B4 RXFP2 PLAT MAL2 SLC2A7 DCN INHBC TUBB2B CD36 DDC CDH6 RHOB UBD NCMAP LAMB3 DDIT4L JARID2 GMNN SLC17A7 AGXT2 CKS1B HSPA1A PMAIP1 GDF15 HSP90AA1 SLC18A1 ABCA13 MUCL1 FGB MT2A SLC22A10 TFCP2L1 HSD11B1 CORIN STXBP6 DDIT4 LIMCH1 KIF2C TENM2 DCDC2C ADGRF5 OPRM1 APOB POSTN DKK1 IL6R PURG CYP3A5 DST RAB31 RNF212B AURKA TEX14 CLGN ASRGL1 CACNB2 HMGB1 TMPRSS4 SPMIP11 GRXCR1 GALNT5 CRYBA1 DIRAS3 CCNE2 CCDC83 LMO3 OASL MMD2 IGSF23 CCDC192 EDN1 ACSM6 PODXL TNFAIP3 DAPL1 SCG5 POU2F2 NDST4 MMP3 PLEKHG6 ZIM2 SMIM41 SAA1 RPGRIP1 CPA5 CSF3 PDE4B BEX2 C11orf96 EPYC CENPF SOX5 GPA33 SAA2-SAA4 ADCY2 KALRN RHBDL3 PRR11 ANKRD33 CCND1 HMGB2 SLC28A2 MELK DNMT1 LRRC9 COXFA4L3 NXPH1 FAM111B FBXO40 CPN1 HSD17B13 ABL2 SFRP2 KCNIP4 PSKH2 NGF ASPN KEL ANLN GPR156 RNF222 CDKN3 ZCCHC14 GSTP1 SULT1C2 CD5 MOGAT3 EGR1 ARHGAP30 SERPINB2 CDCA5 RAP1GAP NID2 PIEZO2 EREG RHOH TRIM29 ATP2B1 LEP ADAMTS19 PRSS8 SLAMF7 ABCC11 UBE2C C12orf42 CIB4 HBEGF TLCD2 OTP BUB1B SLPI DNAJC3 CCL5 MT1M SEC24B SHISA6 FLG NEFM NUCB2 CDH10 IL36RN IGFL4 TEX48 CARD11 CENPK GZMM ABCB5 SRGN MATN1 CASP8AP2 RGS4 DNAH8 FILIP1L MDK CCNF SRL CASR KRTAP2-3 IRF1 DNAJC16 SMC4 SOX8 NEURL3 CAPN8 S100A4 NEK2 SLC2A9 BRCA1 PDZRN4 MFAP5 CCND2 CENPN TSHZ2 FIGNL2 CDH1 MMP1 ALOX12B PPP1R14A KLK5 CXCL8 PIMREG PTGDS L1TD1 NKAIN2 CLEC4E SACK1D SELENOV ALPK2 IGFBP4 ADGRV1 GADD45B MUC4 SMIM36 ACOT6 ACE2 PDE4D G0S2 VNN1 GPRC5D SVOP CKM STAC2 MAP1B KIF20B CLDN7 TCF19 CKAP2 RPH3A LRMDA LDLR ZFP36L2 MYL9 ZNF485 CLDN19 COL1A1 PRC1 NEB MCC GUCY2F SERPINE2 DOC2A MARVELD3 CCR1 CTNND2 NCAM2 DEK H4C8 TMDD1 GATA3 PBK ROR2 KLF5 INHBB PIK3R4 OXTR ZNF423 SLC5A8 MCM7 CENPE CA12 SCGB1D2 TIAM2 CPD ADGRA2 SCEL CCL2 HCN1 ARHGEF15 CALCR STX11 LRATD1 GFRA3 APOL2 CADPS HS3ST1 ARMC7 PAK5 SLC46A2 SPON1 NUPR1 CGA RASD1 DNM1 NR0B1 SERPINB3 PTPRD THSD7A SNTN REL LITAF CHAF1A SOD2 TCERG1L ARC SUCNR1 MORC1 TUBB4B GHRHR CTSB PHLDA1 ADAM7 PTGIS PLIN2 MC4R CHD5 FADS1 C9orf152 NLRP12 MORN5 DEPDC1 NDRG1 SMIM22 RCSD1 HTR2C THBS1 SLC2A14 IFITM2 SAA2 BFSP2 AKAP12 PRR15L CACNG8 RERG CDK1 CXCL3 ZBED2 CNGA4 MT1F SAMD3 MYOCD KCNK3 SOCS3 FHL2 IGF1 ZWINT HMGN2 ITGBL1 HCK MCM3 IL1RN KASH5 HRK NYAP1 PPIF IFIT2 FRMD5 F3 CAGE1 PRKN FEN1 PTER NLRP10 RAB11FIP4 ANK3 GPRC5A STC2 PCP4L1 TANGO6 AMBN HLA-B PIGN PTPRT GRIN2A MUC1 MROH8 HSPA1B RESF1 ASF1B SGCG DSP H4C3 SYNE2 MALRD1 ENC1 TACC3 RND3 C1orf87 CDC6 ASB18 CACNG6 MMP10 FAM184B USH2A GINS2 PTN JUN TSBP1 HSPA6 GALNT17 BIN2 TSPAN1 IGSF10 SPP1 CDCA3 TM4SF1 RTN4RL1 SLC6A4 PEBP4 SPON2 UGT2B4 TYMS IGFBP3 KRT19 FOS DRC1 CRYAB CDKN1C IL13RA2 MROH7 LMOD3 KHDRBS3 PAX5 S100A14 MEP1B STMN1 LIN28B SLC3A2 H2AC6 MX1 RARB USP32 DNAJC9 PDK4 MYCT1 ATF4 TNS4 ASTN1 CCBE1 CACNA1A ADGRE2 BRDT CDH3 COL6A3 IL32 CCDC141 RND1 OTOP2 CDKL4 ADM CD300LB FBN1 PLAAT2 PXT1 SERPINE1 FRMPD2 SYT1 RFX4 NOX3 UNC13C CLDN2 CLC SCGN TEX36 GOLGB1 CD300LF SPINK8 PLPPR1 FAM9B EXD1 BCL6B INSR ZNF503 CDCA2 KIF4A XAF1 TENT5A TTR DIO2 C5

Column: 13287_2025_4202_MOESM9_ESM.xlsx-C2_maker-Unnamed_0
Genes (1124): ZNF485 SERPINB2 TEX36 LMOD3 TSC22D1 RAB11FIP4 CDKN1C PCP4L1 SOX4 NDRG1 PRKN NNMT ART4 ARHGAP22 ANGPTL8 CORIN MT1H GRIK1 ELMO1 RCAN3 APOL1 RGS2 SAA1 PSKH2 IGFBP2 MEGF10 FGB FABP4 ELF3 TSHR PIK3R4 GCNA SMYD1 HAO1 SMIM5 COL6A3 NEDD4L CKAP2L ZC3H3 DDIT4L RYR2 NOTCH4 KLK10 SPINK1 CDK1 FRMD5 LGR5 SLAMF7 CCN3 SACK1A ARHGAP11A HRK KIF20A ARL14 PCDHB4 S100A2 KIF11 PPL ITIH5 SLC5A11 NPTX1 MS4A2 PTPRD LIMCH1 SPOCK2 TUBB4B IFIH1 HMGB1 C11orf16 FGG SLC15A1 DNMT1 CDA SDF2L1 GLOD5 ANKRD55 CENPN SMIM36 LRRTM3 SPINK8 ENTREP2 FGF10 SGCG STXBP6 XIRP2 HELLS COL8A1 HSPH1 MYO18B GABRG2 SPARC FADS1 FOXM1 SLC17A8 CDH20 CLU KLHL21 SOX8 NCAM1 LAMA3 PRC1 GRID2 KDM4B BAZ2B NCMAP PLCB4 NKAIN3 PODXL FIGNL2 CTNNA2 PRR27 AURKA TFPI2 KIFC1 IKZF3 ALX4 ROR2 BST2 SOX17 GALNT15 PXT1 GJA1 UBD H1-0 DIRAS3 ADGRG4 SOX5 IL11 ASIC5 H2AZ1 MMP1 FILIP1L FAM135B FUT3 DUSP5 PTPRG COL21A1 IL36RN OTULINL FXYD6 TIAM2 SCN10A SLC22A6 OXTR GPR156 MELK JUN IRF1 CXCL8 ISG20 FLT1 CIDEC DENND2C RGS4 ID1 PRXL2A FUT2 RPH3A SPMIP11 KCTD11 VAMP5 MORN5 CFAP97D2 TBX3 CLDN7 DHRS9 PAX7 PIGN KRT34 ASPM PTGES NCAPG2 PJVK DST BIRC5 TDRD12 CACNG3 ZFP36L2 DRC10 HSD11B1 CLEC4E PPIF SOCS3 TANGO6 CLDN1 KRTAP3-2 CCNA2 CLSPN NCF2 HSP90AA1 CCN1 IPCEF1 SNAI2 GARIN1B SERPINE2 LTB DDIT3 TCF19 CCR1 COX7A1 TNFSF10 TEX48 TPH2 MFAP5 ZWINT DLGAP5 GDF1 TMEM114 MYT1L RASD1 MYBPC1 DAPL1 IFI27 SLC22A10 SOX9 ACSM5 ECM2 C11orf96 ANG ITGB8 RAD51 ARL5C CCDC83 C5 TRIM55 CACNG6 TENT5A HS3ST1 HSPA1B DSP CCNF BRDT P2RX7 SMIM35 FABP3 ITGBL1 MT1G TSBP1 CADPS SORCS1 CLDN4 KASH5 SPHK1 MT1X CYP3A5 PAX5 TACSTD2 JPH4 MAFB CXCL2 IFIT1 PCNA ANLN MUCL1 HSPB1 SGSM1 KCTD19 TPM1 MUC1 DPYSL3 ENPP2 INHBB SMIM28 DDX4 SIRPD L1TD1 SGK1 TXNIP IL23A WFDC1 TEX14 LGALS1 PIPOX DDIT4 HIF3A NYAP1 PIK3R1 VNN1 NCAM2 KLK6 PDE4D MGP CLDN2 CYB5D2 MROH8 APOB ODC1 CCL18 NKAIN2 INPP5J DDC EPB42 USP26 ADRA1A CACNG2 CACNB2 MCM4 SVOP AKAP12 LDLRAD4 LEP RAB39A TMPRSS4 SRL PAK5 IGF2 PLB1 GRIA4 ARID5B PPP2R2B AREG GATA3 KLHL25 SDK2 MARVELD3 DAB2 GPRC5D NAT16 SLC24A4 PLK2 PLPPR1 CYP1B1 ANGPT2 ACSM6 CFAP74 SH2D3C UPK1B VIPR2 NUP210L ADAMTS20 FBN1 FILIP1 DHRS2 IL33R DOC2A GREB1L SLC27A6 DRAXIN PAX3 MYLK2 F5 BMP8A IGFBP7 IL6R NLRP10 SELENOV SERPINB7 SLC2A7 VGF KIF4A SLC44A4 PRSS8 RXFP2 SCGB1D2 ARHGEF15 EDN2 LDLR QPRT SLC6A3 ANGPTL4 S100A14 PLA2G5 ARHGAP15 NCAPG PPM1E GREM1 BOD1L1 INMT DEPP1 MROH7 KIF9 TDRD5 VWC2L CENPU SIGLEC9 KCNK6 GALNTL5 RAB7B NLGN1 GPC3 KLF5 NEFM CCBE1 CXCL5 LUM SPACA7 ENC1 OLFM2 PMAIP1 ANKRD1 TGFBI CSTA CCNB1 PAPPA DCLK1 NFATC2 SERPINB3 VSIG8 MOGAT3 PTHLH SLC5A5 PTN UBE2S MT3 LMX1B HS3ST2 ADAM18 RARRES1 PLXDC1 TNFRSF11B TCEAL2 LMCD1 APOA1 PDK4 CECR2 CP PRR15L CCND2 SCEL ALPK2 SLC2A14 CAPN8 ACOT6 TM4SF18 KPNA2 BRCA2 STC1 OPRM1 EDN1 CCDC141 IFIT3 IL1RAPL1 SPP1 KIF2C RESF1 INHBC CRELD2 BUB1 CDH1 IMPA2 NGF BIRC3 EPYC KLK5 ITGA11 GABRG3 POU2F3 CRADD IFIT2 TCIM IL36B MAD2L1 FN1 RPGRIP1 SAMD3 INSIG1 ERG SHISA6 LAMC2 PTGDS HSPA1A UNC13C IBSP CDH6 CCND1 PTTG1 CXCL14 PCLAF PI3 CD22 ATF4 ZNF425 NOX3 FLG NR2E3 BFSP2 DNAH3 LCP1 DUT GNLY TYMS SERPINA1 PDZK1IP1 KIAA2012 IGSF10 FOSB PMEPA1 FAM184B PURG ADGRV1 ADGRE2 PAEP MAP1B BANK1 FRMPD2 INHBA APOF CCN2 STAC2 LTF CNMD HMMR CASR TK1 CENPF RHBDL3 LRRC72 IL40 SAT1 NRG2 DCDC2 ARHGAP30 POSTN CEP55 NEFH GATA2 GAL MND1 CPNE4 VCAM1 ATP13A2 MMP11 GFRA3 CNTN3 DEPDC1 GADD45G TNFAIP6 MDK SPON2 NDC80 PPP1R16B CLDN10 UPP1 SPON1 C12orf42 LRRC4C GTSE1 ABCB5 MMP26 HMGN2 KRT16 SUCNR1 CFAP95 KAT2B COL19A1 SYNE1 KRTAP2-3 STC2 GDF6 TCERG1L RNF212B CRYBA1 RND3 CLC SERPINE1 ABCC11 MYOCD CCL20 ALDH1A1 CPN1 DAZL TACC3 HCK PTPRT CKM MMP7 GKN1 CACNG8 LRTM3 RORA CDCA3 DEFB1 ALDH1A3 FEN1 CRX CTXND2 H2AC21 NXPH1 GINS2 CCK AKR1C1 NEFL PLAAT2 SLC27A1 C2CD4A RND1 RRM2 DCN HMGB2 CLYBL GRM8 C8orf34 KRT33B NR1H4 NDRG4 MSR1 S100A4 IGFBP4 CALR OTP MT1M LRRC9 IDO1 NEURL3 PPP1R14A MX1 RRM1 KIAA1671 TGFB3 GADD45A ASTN1 PPEF1 KRT19 ADGRA2 MMP20 RFX4 C9orf152 TOP2A PIF1 TSHZ2 KIF20B GABRA2 RNF222 NIBAN1 CLIC5 CDH8 ANPEP KHDRBS3 KALRN ZNF385C GRAP PAH ARL6IP1 LRATD1 SLC38A11 HTR2C ORC6 ABCA13 CPXM2 IFI6 CA12 SLC30A2 KCND2 TMDD1 RSPH6A BCL6B CTSL DEK GHRHR CYGB CLGN GPRC5A HJURP PECAM1 EGFR GUCY2F KLK8 SETX RBP1 BTG1 MC4R CPA4 WDR93 KEL CA6 SEMA3G KLF6 PLOD2 CDC6 CIB4 EFCC1 CENPW CD163L1 SLC14A1 HSPA6 NCAPH ANGPT4 PRR11 TPRN SFRP2 SH3TC2 NRXN3 CPD SNAP25 ACP3 SRGAP3 POU2F2 KCNJ15 TRDN RETREG1 GLIS1 ID2 PTPRQ SYT1 ZNF114 THSD7B GALNT5 HLA-B PCSK1 SMIM22 RAB31 ODAPH COL1A1 SLC28A2 DRD3 SPC25 ADGRG1 USH2A RPL3L EPCAM TNS4 RAB3C SHCBP1 TULP2 DNM1 RBM20 IFI44L DIO3 TTK SLC25A18 FAT3 RRAD TGM2 ACOT11 BEX2 ARC FST CDH3 EXD1 VWC2 SULT1C2 SLC12A3 SYNE2 CDKN1A KCNH4 ST8SIA4 PTX3 CD300LB ZBTB38 MGAM2 ELAVL4 DNAH8 NDST4 THSD7A NSD2 C1orf87 HSD17B13 PIEZO2 PIMREG CDKN3 PLAC1 CIB3 IRF4 BHLHE41 RIT2 ERRFI1 PLEKHS1 PLAAT4 ADCY2 S100A7 CKS2 ZC3H11D HUNK BICRAL TRANK1 FBXO40 USP18 CACNA1A FAM163A CKB CDH10 MAL SRGN PKD2L1 HDAC4 VCAN MMP10 SQSTM1 GDF15 TPX2 PPP1R15A FSTL4 ADGRF5 FXYD2 CCNA1 NHSL1 HLA-DRB1 SLIT1 SLC4A8 TTC29 TMPRSS6 TTC6 CMKLR2 MANSC4 CNTNAP5 KCNN1 GEM VIT RERGL KNL1 BIN2 SLC20A1 RCSD1 SERPINB4 PTER SACK1D CRISPLD2 GMNC SGO2 GSG1L SLC7A11 FLNC RIMS2 CXCR4 FGL1 ABI3BP ATAD2 DUSP9 EGR1 SLC16A13 TLCD2 TBX20 NUF2 RYR1 NR0B1 VSTM5 FAM110B TFCP2L1 DOK6 IL32 H4C3 OPRD1 TTR SGO1 RNF17 OCLN IL34 DPP10 UBE2C LRRN3 CENPK CCDC192 MEP1B MAFF IL2RA ZSCAN31 F3 TUBA1B TNFAIP3 GABRA6 ESAM AMBN IFITM2 GDAP1L1 GRXCR1 GPA33 SPMIP7 TSPAN1 CCL5 TAS1R1 HRG CENPE SLC5A8 GREM2 CCL2 ARL4C H2AC6 OTOP2 IL1B WDR87 HBEGF LCN2 UTP4 ANKRD33 GPR15LG INPP5D MYOC IGFBP3 TTLL9 MT1E CDCA5 SAA2 CCNE2 SLC34A2 CDHR1 NLRP12 TMIGD1 PMP22 PIWIL2 LMO3 CKS1B DPP6 PBK HPD FAM9B SERPINB9 HLA-DQA1 BRCA1 KLK7 ANO2 TPM2 FABP6 CELA2A DNAJC9 CALCR MYCT1 CPA5 IL13RA2 ADAMTS18 FABP5 GLT1D1 CUX2 ZC3H7A ADAM7 SPDL1 MYL9 GRIN2B LRMDA ACE2 GRXCR2 C1R FNIP2 SLC3A2 PEBP4 FBXO5 IL33 GRIN2A CRYM DNAJB9 IRX3 ABL2 MUC4 SLC15A2 AMIGO2 IGFL4 REL PHLDA1 CAGE1 EYA1 ADAMTS19 MMP9 MCM7 MYO3B SPNS2 MMD2 STX11 MYBL2 BEX1 HERPUD1 ISG15 BTNL9 DCLK2 DKK1 KIF23 ASF1B CALN1 JARID2 KRT6A CRYAB ENTHD1 P2RX1 CNTNAP2 ASRGL1 TUBA1C CASP8AP2 RARB HMGCLL1 PADI2 SLC2A9 RANBP3L GOLGB1 STMN2 MCC C1orf116 NUPR1 TDRD1 HILPDA NUCB2 IL1RAPL2 GMNN XAF1 THBS1 SLN CDKL2 SCG5 PCDH9 DNAJC16 FOXO1 DHRS7C ATP8B4 KIF5C PDE1C GADD45B GRIP1 KCNIP4 SCGN CDCA8 ZCCHC14 NCKAP5 SST PRDM16 MKI67 LHFPL4 GLRA2 SLC5A9 RSAD2 PTGIS HAS2 CGA CD36 IL1RN USP32 ZBED2 TUBA1A CXCL3 LYG2 HCN1 PLAU OCM APOL2 CCL7 AHCYL2 TM4SF1 SLC17A7 KIAA0319 CYP1A1 IL6 ATF3 CD300LF ALOX12B TMEM132D CXCL10 SMC4 CKAP2 CSF3 SOD2 RAP1GAP STMN1 RTN4RL1 ADIRF TSPAN11 LYPD1 LY6E GSTP1 DNAJC3 RHOH CXCL6 LRRIQ4 BAMBI C3 LAMB3 SMC2 DUSP4 H4C8 RARRES2 AHNAK2 MCM3 CDKL4 TEX19 GRM6 GBX1 PLAT DHFR KCNE4 BUB1B STXBP5L CRIP1 NWD1 PIK3R5 BRINP3 CDCA2 CTNNA3 SVOPL PLIN2 AURKB COL3A1 KIF14 MT1A SAA2-SAA4 MORC1 BTK PLK1 SLPI C1orf141 DIO2 DCDC2C OSBP2 RHOB CCNB2 NASP ASB18 CDC20 MMP3 CASQ2 TENM2 H1-2 ZIM2 FZD4 ATP13A5 IGF1 CNTN4 FGA LIN28B CHAF1A ANGPTL2 DNAH2 LY96 FTH1 SLC18A1 MATN1 LAMC3 H2AX FAM111B TEKT5 IL5 ADM FCGR2A SLC7A14 NEK2 HSF5 LOX SNTN PSD2 UBE2T

Column: 13287_2025_4202_MOESM9_ESM.xlsx-C3_maker-Unnamed_0
Genes (1128): IGFBP5 MYOC FOXM1 FBXO40 NKAIN3 ELF3 TFPI2 FZD4 MROH8 SERPINB4 CCSER1 PTPRQ AMIGO2 TDRD12 FAM110B WDR93 POU2F3 CLDN2 PLAC1 SOCS3 KCNK4 ENTHD1 CTNND2 LRRC72 GAL SFRP2 TNFSF10 SNAP25 BRCA1 BIN2 IL6 SLAMF7 TANGO6 RTN4RL1 AURKB JARID2 ELAVL4 CFAP74 THSD7A PTPRT MT-CO3 MMP7 FOS CXCL2 RNF212B BLNK COXFA4L3 IL6R INSR TEKT5 TUBB4B SLC14A1 KPNA2 NYAP1 DPP6 NEB GPRC5D MCM4 RRM1 CPN1 CDKL4 ADGRG1 KIF20A SULT1C2 RYR2 PCDHB4 ZBTB38 MOGAT3 DOK6 CACNG3 BTG1 INPP5J PAEP ZNF114 LTB ITGA9 POSTN ASB18 ORC6 LAMC2 CACNG2 ITGAL RAP1GAP CCNF CPNE4 CDH6 MMP1 VWC2 ZCCHC14 SLC22A10 FBXO5 CNTN4 TAGLN CAGE1 DNM1 NHSL1 EREG ANKRD33 KLK10 RPH3A TCF19 RASD1 KCND2 IFIT2 CCND2 CCDC83 ID3 DNAJB9 CGA NUCB2 MGAM2 BIRC3 ALDH1A3 PPL PRKCB ATP13A5 CCN3 CFAP97D2 TGFBI CXCL3 SLC27A1 CUX2 ANGPTL2 IL23A UBD CDHR1 DHRS9 IL1RAPL1 PLAT RANBP3L SLIT1 NUGGC S100A7 RHBDL3 DIO3 ATP13A2 CDC20 DNAH2 PLA2G1B ASPM CP ITGBL1 GPR15LG P2RX1 TMEM114 SLC16A13 CLDN19 NSD2 PPIF IGSF10 BRDT CYP1A1 FNIP2 VIT OXTR CLEC4E GTSE1 KLK8 ACE2 DCDC2C FLT1 MYBPC1 L1TD1 ASTN1 MYO18B GADD45B SOX4 PRR27 TJP3 PRKN VNN1 NRG2 CNGA4 ISG15 GFRA3 TULP2 HSPA1B ARID5B PAK5 PPP1R15A GABRA2 IGFBP7 MAFB EFNA1 SMC4 TSHZ2 IRF1 BICRAL SLCO2B1 SLC7A14 HRK IMPA2 SLC22A25 MYBL2 SERPINB3 SVOPL CXCL6 SPARC SLC25A18 DEPP1 SULT1C3 GRXCR1 COL19A1 GARIN1B STMN2 FILIP1L SOX8 CAPN8 ABI3BP CCR1 H4C8 LMO3 ACSM5 ALPK2 STXBP6 RAB31 ERRFI1 PCP4L1 CXCL5 NKAIN2 ARMC7 AICDA ACP3 TLCD2 PMAIP1 DUSP5 HJURP GEM PTTG1 SPINK8 PI3 SLC6A4 DUSP4 SACK1D H2AZ1 MMP3 TGM2 OPRM1 CLSPN NEFM SLC30A2 HMGB2 MMP26 SPON2 CNTNAP5 SOD2 UGT2B4 CKB VSTM5 ITIH5 GCNA MT1G SLC4A8 INHBC GABRB3 CENPE ZNF425 PTHLH ARHGAP22 LCN2 FRMPD2 ANGPTL8 CD163L1 CACNA1A TCIM NFKBIA NR1H4 TTC29 GABRG2 C11orf96 CARD11 MX1 MMP9 MORN5 KRT6A CENPK ADM RSPH6A ERBB4 SLC34A2 TYMS NPTX1 ANG SERPINE1 MUC1 NCAM2 SIGLEC15 DRC10 AMBN PDE4B FBN2 DAZL POU2F2 FGF10 HERPUD1 SETX CCL18 SLPI H2AC6 NUP210L CSTA SLC15A1 GJA1 INPP5D SGK1 FABP6 IL1RN TPX2 AHNAK2 PTGDS PXT1 MYCT1 GATA3 IDO1 NOTCH4 MMP20 UPK1B GRXCR2 LDLR AURKA BFSP2 ENC1 LAMC3 TXNIP CLC GHRHR CCDC141 KRT34 IGF1 SLC2A7 SYT17 TMIGD1 TMPRSS6 ABCA13 PLPPR1 AKAP12 GDAP1L1 GMNC UNC13C FBN1 OCM BEX2 MATN1 C5 MDK RCSD1 TRDN TSBP1 KIF11 MYL9 HSPB1 KASH5 CTNNA2 GABRG3 PAX3 SHISA6 KCNMB2 PIK3R5 IL1B KIF20B GDF6 KCTD19 SGO2 ANKRD55 GRIP1 BMP8A CENPN SFRP1 SH3TC2 UBE2S SMC2 MEGF10 G0S2 EXD1 CXCL14 CPA4 MT1X LCP1 CTNNA3 SMIM36 SPMIP11 PIGN PDPN ERG NNMT IL36B CRYM CENPW MMP11 CXCL10 NLRP10 CHD5 LMX1B DDIT4L FTL C1orf116 NLRP12 RIMS2 CALCR SIRPD PLK1 PTPRD BHLHE41 RAB39A IL32 NLGN1 PRC1 GALNT15 CTSB TCERG1L LY6E H1-0 SLN FIGNL2 CFAP95 VSIG8 RIT2 GRID2 MT3 ASRGL1 MKI67 FABP5 ANK3 UPP1 CCNE2 AQP3 ARHGAP30 TPM2 BAZ2B CRX FHL2 SEMA3G HKDC1 SPNS2 CNTN3 IRS2 DRD3 MYO3B GALNT17 STAC2 RASSF10 HIF3A C2CD4A PRSS8 PMEPA1 PHLDA1 CORIN TPM1 SMIM35 RRAD SLC17A8 H2AC21 TBX3 IFI44L MEP1B H2AX MC4R FGG BCL6B FEN1 HAS2 CASQ2 PSKH2 FAM9B DSP ADRA1A MALRD1 ADAMTS18 GLRA2 CCDC192 KRT19 RARRES1 IKZF3 NASP ADAM18 ATAD2 THSD7B PTER ITGB8 FXYD6 SPP1 TRIM29 DNAH8 SLC5A11 S100A14 HES1 OTP SLC5A8 DRC1 MT1H SLC6A3 CADPS EPCAM HSF5 C3 GPR156 BUB1 TENM2 CRADD CDKL2 CDA IL5 LRATD1 TOP2A TACC3 GRIK1 CKM ESAM PSD2 CDCA2 ABL2 CTXND2 SRGN IGFBP2 SLC5A9 EGFLAM FTH1 BIRC5 RBP1 ID1 ADAMTS20 ADGRV1 PEBP4 HMGCLL1 PLEKHG6 LY96 GSTP1 LRMDA USP18 INSIG1 CDKN3 CCL5 IGF2 NCAPG2 CRISPLD2 RYR1 STX11 RNF222 INHBB KEL FAM184B MELK INHBA PDIA4 CDCA8 TMDD1 CYP3A5 RAB11FIP4 PAPPA CKAP2L TNFAIP3 FLNC PPEF1 CCN2 GPC3 NEK2 PCNA THY1 KCNK3 LRRTM3 C9orf152 CXCL1 GINS2 SLC17A7 OLFM2 NGF RARB BDNF ADIRF TSC22D1 UBE2QL1 PTN LRRN3 LAMB3 IFITM2 VIPR2 PIK3R1 ITK STXBP5L CSMD1 SAA2 GRM8 LDLRAD4 RND1 CNMD IRF4 SMIM41 NOCT ARHGEF15 CKAP2 CMKLR2 APOA1 CLYBL KIAA2012 MYLK2 KLK5 GADD45G EGFR HUNK GNLY ENPP2 GPRC5A AKR1C1 CSF3 MAL2 CDCA5 TEX19 DNMT1 KIF14 SAA1 MT1M MKX DDIT4 TTLL9 DOC2A HILPDA RERGL KCNK6 ALOX12B MGP MAD2L1 ACTR3C TTC6 DCLK1 IL13RA2 PCLAF LGALS1 SERPINB2 RPL3L NEFL RND3 KDM4B ANGPT4 SGO1 TSPAN11 TSHR CCNB1 HSP90AA1 HMGB1 HLA-DRB1 GOLGB1 RAD51 NCAPH LYG2 PLXDC1 HSP90B1 RPGRIP1 FAM163A HSD17B13 ST8SIA4 LGR5 FRMD5 CA12 SCN10A CRYAB PJVK CYP1B1 LYPD1 CCL2 SPINK1 ANPEP PPM1E FSTL4 SQSTM1 DKK1 CCNA1 PTPRG DUT PRR11 ANGPTL4 TEX48 HMMR KIF5C ARL14 TGFB2 KALRN FOSB ATP2B1 SYNE1 CDH3 ADGRE2 TEX14 RSAD2 ASF1B DEFB1 RARRES2 SYNE2 NCAM1 APOB CD300LB KAT2B NDC80 ZNF423 CCNB2 SLC44A4 TXK FLG SLC2A14 PRXL2A CKS1B ZWINT ADGRG4 NEDD4L SACK1A UBE2T GLOD5 TAS1R1 OSBP2 CD36 ANLN SLC38A11 IL1RAPL2 HLA-DQA1 BST2 NRXN3 HSPA1A APOL2 SLC7A11 CRELD2 KCNJ15 SLC28A2 PLIN2 H4C3 PIEZO2 SLC15A2 TUBA1A DGKB EPB42 PTGIS MT1E GSG1L ZC3H3 CCN1 GBX1 CLDN1 NEURL3 GRIA4 DDIT3 SGCG GPA33 GATA2 NIBAN1 SEC24B RAB3C CASR CXCL11 DHRS2 FAM135B CASP8AP2 DST KRT17 HSPA6 FGL1 NR0B1 JUN KNL1 FGA MANSC4 PAH HS3ST2 WFDC2 SAT1 IFIT1 MCM7 HPD C8orf34 NDN LAMA3 NDRG4 MT1F HMOX1 FXYD2 GZMM UGT1A8 TM4SF18 RORA SLC20A1 SOX9 NWD1 ARHGAP11A EPHA3 RERG SVOP TIAM2 SMIM5 SHCBP1 CDKN1C PIWIL2 GUCY2F KIF9 XAF1 CNTNAP2 SMIM28 FADS1 LMX1A IFI27 CYB5D2 ADCY2 CDH20 KIF2C TUBA1C CEP55 GRIN2A BUB1B GMFG ATP8B4 LEP SPDL1 PLK2 SRL ASIC5 PDZK1IP1 RGS4 RHEX CDH8 TTR SNTN TNS4 PRR5-ARHGAP8 LMOD3 MCM3 ODC1 SLC24A4 HSPH1 IL36RN NCF2 IL34 MFAP5 HDAC4 PLEKHS1 RFX4 TM4SF1 CKS2 SOX17 CDCA3 VWC2L KLHL21 NCKAP5 HLA-B MARVELD3 ACOT11 PDE1C SPACA7 MCC PURG SYT1 CXCR4 PTX3 KCTD11 CPD TPRN ATF3 EFCC1 SRGAP3 SLC27A6 MND1 CLDN4 PDK4 CD22 SDF2L1 ICAM1 MS4A2 STMN1 KRT33B SOX5 DAPL1 SST ARHGAP15 GRAP APOL1 GREM1 HSD11B1 TNFAIP6 LOX PPP1R16B SELENOV CIB4 PDZRN4 RHOB RBM20 DUSP9 KCNE4 SNAI2 TACSTD2 GRM6 ODAPH KIF4A PAX5 ZIM2 MYT1L VAMP5 RESF1 NDRG1 HAO1 RHOH TK1 CCND1 CDK1 KRTAP2-3 BAMBI SCGN DHFR REL KLK6 KHDRBS3 FBXO32 KCNIP4 ENTREP2 FAM111B KCNH4 COLEC12 NCAPG ID2 KRTAP3-2 P2RX7 TUBA1B FAT3 ARC CCL20 WFDC1 COL1A1 UBE2C DLGAP5 CHAF1A CDKN1A CRIP1 CENPF SMYD1 STC2 ATF4 IPCEF1 DNAJC9 CACNG6 SPHK1 FABP3 IGFBP4 APOF BTNL9 LMCD1 MSR1 NR2E3 LTF FILIP1 MMP10 PECAM1 MT1A COL3A1 EYA1 ALOX5AP NFATC2 SERPINB7 DDX4 GADD45A INMT GKN1 COX7A1 SERPINB9 ZNF385C CCK TBX20 ECM2 HYOU1 ART4 COL21A1 ZC3H11D PCSK1 ADAMTS1 PIF1 ARL5C GALNTL5 USH2A GABRA6 SIGLEC9 IGFL4 TNFRSF11B DAB2 KLHL25 PMP22 CELA2A PLCB4 SCG5 KIAA0319 LUM CLIC5 ZNF628 ANGPT2 DEPDC1 BRINP3 SH2D3C NOX3 GDF15 MT2A TCEAL2 GREM2 ABCC4 TRIM55 KLF6 RRM2 EDN1 PBK ARL4C DUSP6 TUBB2B GLT1D1 DNAJC3 CCNA2 IBSP FOXO1 HCN1 SAA2-SAA4 ANKRD1 TGFB3 PLB1 CTSL ANO2 IGFBP3 SORCS1 PRDM16 DENND2C NXPH1 VCAM1 FCGR2A HS3ST1 CCDC80 SLC12A3 H1-2 TTK LRRC9 CD5 ADAMTS19 ZSCAN31 USP26 IGSF23 SPC25 C1orf141 AGXT2 PCDH15 NAT16 COL8A1 MYOCD ALDH1A1 GLIS1 CIB3 CDC6 PLA2G5 CECR2 GALNT5 CD300LF PKD2L1 CPXM2 NID2 KLK7 BANK1 TEX36 IER3 ROR2 SCEL NUPR1 GMNN SMIM22 SUCNR1 CCL7 SPMIP7 LHFPL4 MAFF FABP4 SPOCK2 PAX7 HELLS IL2RA IL33 GRIN2B SLC2A9 C12orf42 PIMREG KRT16 SCGB1D2 NCMAP DHRS7C KIF23 CLU LRRC4C CSGALNACT1 HTR2C S100A4 PPP2R2B TMEM196 CXCL8 DDC HMGN2 STC1 PRR15L TMPRSS4 RAB7B BRCA2 KIAA1671 DCN HCK ELMO1 FAT4 FUT2 S100A2 DPYSL3 LRRIQ4 OTULINL VGF OPRD1 KIFC1 KLF5 MMD2 HSPA5 FN1 TMEM132D RNF17 NEFH C11orf16 F5 ZNF503 IL40 DIO2 BEX1 THBS1 NUF2 CENPU DEK RETREG1 SLC3A2 AREG

Column: 13287_2025_4202_MOESM10_ESM.xlsx-Total_markers-gene
Genes (273): CENPN DUT DHFR RRM2 TK1 KIFC1 DSP ORC6 CLDN1 SPARC DDIT4 CCNB1 MND1 FNIP2 NEDD4L SHCBP1 HMGB2 NSD2 CDK1 LMCD1 NASP SAA2 GINS2 TYMS PTTG1 ADM MT1G NCAPG SULT1C2 TNFSF10 CLDN4 IL13RA2 HSPA6 LAMB3 SMC2 UBE2C MAFF KIF11 FOSB SERPINE2 NDRG1 GDF15 ODC1 SOX4 PCNA TPX2 MT2A CCND1 GEM CRYAB HSPB1 QPRT SST SERPINE1 RRAD KIF2C ARL14 BUB1B UBE2S FOXM1 ID3 KLHL21 CDKN1A KIF4A CHAF1A HMGB1 CENPW JARID2 ATAD2 IGFBP7 ARID5B CXCL5 BTG1 ISG15 TUBA1C H2AZ1 RRM1 SDF2L1 BHLHE41 KIF14 PHLDA1 BRCA2 GADD45A GMNN CDKN3 FTL CDC6 KHDRBS3 GREM1 ANGPTL4 IFI6 USP18 ENC1 CTSB AURKA FAM111B CDCA8 MYBL2 TTK SGO1 CDC20 MELK SOD2 HSPA1A CKS1B PLK1 ANLN ADGRG1 UBE2T CKS2 PMAIP1 HS3ST2 VAMP5 MT1M SCG5 KNL1 MAD2L1 DAB2 DLGAP5 PRC1 H1-0 BST2 C3 DUSP5 SLC3A2 PCLAF GADD45B ID1 SYNE1 TOP2A FTH1 H2AC6 MX1 HSP90AA1 SPC25 IFI27 SPDL1 APOL2 BEX2 PLIN2 ASF1B FHL2 KIF23 WFDC2 CDCA3 CENPU RAB31 H4C3 PPP1R15A TFPI2 SPP1 SOX9 ZWINT RHOB AREG STC2 HJURP CXCL8 SETX CCN1 MCM7 RND3 SAA1 NCAPH CKAP2L H1-2 INHBA TCF19 ATF4 HMMR TRIM55 TGFBI BIRC5 PMP22 MCM3 DNAJC9 SPHK1 KPNA2 SQSTM1 CDCA2 TSC22D1 FADS1 ASPM PLAAT4 CKAP2 TGM2 NUF2 CEP55 SLPI MKI67 ATF3 FBXO32 AKAP12 PIMREG LAMC2 KIF20B BRCA1 KRT19 GAL NDC80 STMN1 CYP1B1 KIF9 CENPE H2AX BUB1 PBK PDZK1IP1 DEK RARRES2 TPM1 ARL4C NCAPG2 PLK2 ZBTB38 ABL2 FN1 GJA1 TPM2 HMGN2 HSPA5 TUBB4B SGO2 HLA-B FBXO5 CCNA2 CLSPN NNMT AURKB SMC4 RAD51 LGALS1 ERRFI1 TACC3 INSIG1 CCNB2 CCDC80 ARHGAP11A DNMT1 GTSE1 CDCA5 IFIT1 IL6R HERPUD1 DDIT3 CENPK HELLS VCAN VGF DCN HSPA1B TM4SF1 MCM4 TUBA1B JUN HMOX1 DCLK1 FXYD2 TUBA1A CENPF PPIF KLF6 SFRP1 IFITM2 CKB EGFR MT1E FEN1 UPP1 CLDN10 PRR11 ANPEP RESF1

Column: 13287_2025_4202_MOESM11_ESM.xlsx-Sheet1-gene
Genes (935): SRP19 DDT MATN2 EIF4A3 TOM1L2 ANKRD13A LRPPRC MYL3 SLC9A1 CA4 HYPK SNCG HSPA9 RNF167 NDFIP1 TBCA CELSR2 LTA4H ZDHHC18 NEO1 RPL36 ANXA13 RECK C12orf57 KTN1 OPLAH SHBG PDLIM5 CADM1 RPL14 STK38 COLGALT1 PABPC3 ACP2 GPC6 RPS18 ECM1 GNAI1 RUVBL2 IMMT PERP EIF5A2 TOR1B PTH1R EIF3E NF2 PPP1CB TNS2 RPL27A KIDINS220 HSPA4L TJP2 SLC4A2 WDR48 C11orf52 PRCP SMAD3 VLDLR UBE3B RRAD AP3M1 SLC39A14 LAMB2 PIEZO1 KLKB1 TRAF4 HSPB8 JAK2 MMP7 RAB22A ITGA4 SLC19A1 DSG2 PI4K2A FKBP3 IDH2 CALM1 TM9SF2 ZDHHC20 RHOQ LIMA1 XPO7 DHX9 CD58 LRATD2 ARF3 DYNC1H1 PTPA U2AF2 MME HEXB TNFRSF10B GLA TINAG FERMT1 PTPN13 CHMP1B XKR4 RIC8A WLS SELENBP1 SDC4 SRP72 SLC22A3 TSPAN13 COPS4 TNIK GLMP TWF2 NDRG1 SKIC3 BMPR1A DNAJA2 TALDO1 DBH SLC38A5 VTCN1 RPS2 CASKIN2 MVK TSKU CALD1 H4C16 SMAD5 GGH DERA UBE2D3 ACAP2 AP1G1 ROCK1 NTN4 RPS5 ATP6V1B2 ALDOB CYB5A NAPRT ADD1 USP9X APLP2 CRYAB SLC20A1 CD274 SEC14L1 OPTN SLC4A4 PIP4K2B EPCAM ATP13A3 SLC12A4 HP STAT2 WDR45B TNFRSF12A EPS8 PLOD2 RIPOR1 HABP2 S100A2 STXBP1 KCNMA1 TSPAN15 RPS16 INF2 MCTS1 TJP1 FGG FERMT3 PLXNB1 RPL27 SLC35F5 HNRNPR PVR AK1 CCDC6 ZYX PARD3 PPP5C MT2A BBS5 SOWAHC PPP1R14C BAX RARS1 UBE2K PATJ RABL2B NUDT5 RAB3GAP1 NSFL1C MVB12B PGP DYNLRB1 THBS4 CNOT12 ALDH16A1 JPT2 USO1 CAVIN3 PRRG1 PSMD11 PREP MDH1 OCIAD2 ILDR1 HGD PPA2 JAK1 RAB6C CIAO2B MTHFD1 SRI CHMP4B PHB1 ABCA3 GYPC MASP1 MATN3 UHRF1 PLEKHA5 DIP2A RBP4 CUL3 F5 TACSTD2 HECTD1 STEAP1 PGM2 GOT1 TMOD3 SIRPA MAP4K5 TULP3 PEX19 C2CD5 ARHGAP17 MAN1A1 UBTD2 TUBGCP2 EXOC2 KIF2A EIF2B4 PTP4A1 NRCAM ATP5ME ITGB8 BKGD ETHE1 ARL15 PSMC6 PGM3 C1orf116 EIF3F SLC15A2 CDH1 PDCD6 ULBP3 IGF1R GDF5 HLA-F SRSF10 GLTP ATP11A NCK2 RASA2 CMBL GNG2 FNBP1L ABCF2 ERMP1 RPS27 ACO2 ACVR1B RAB12 SERPINB1 PAG1 LHFPL2 RASA3 HBB ECPAS PFKL SLC25A6 CASR DISP1 DCTPP1 FRAS1 ADAMTS13 EEF1E1 GNG11 PDHA1 EPB41L5 JPT1 SEC31A ATP8A1 CAST MLEC OBSL1 CARM1 ERICH5 HSPA1L BAG5 ARCN1 SLC43A2 LAD1 EEF1G ARHGEF12 STUB1 TBCB OXSR1 TNFRSF10C ARHGAP5 MPST AKR7A2 IVNS1ABP GNG10 TOP1 GIT1 PON2 AKAP5 RABGAP1L CNN2 SLC12A1 MIOS GMDS DCXR ITPA NECTIN3 PIP5K1A AKAP12 SLCO3A1 SNX9 HEBP1 PPA1 CELSR1 MOGS PLAU HK1 MAP2K1 RACGAP1 CCN2 LMAN2 HRH1 ARHGAP18 PTPRS FGL2 CORO7 RHBDF2 TBC1D13 LRRFIP2 SH3BP4 CYS1 EHBP1 ACSL3 ZMPSTE24 SNX11 LIMD1 DBNL GSDME ANKS1A PYGL NDRG3 FBXO17 NCALD FER BAG3 MBTPS1 SLITRK4 SPAG1 AJUBA FMNL3 RNF114 NEU3 BAIAP2L1 IGFALS SNX18 CARHSP1 SH3BGRL COL6A3 RPL34 IDI1 PABPC4 IMPACT GNG7 DES ATP2B2 ACOT7 KRT18 ACY1 LMNA LURAP1L CUL4A KRT14 CUL1 RSPRY1 PSMA3 FLT4 SLC22A5 PLG PYCR3 OCLN C19orf33 COPA IMPDH2 CDH3 RPL10 FTL QSOX1 VPS18 FARSA MFAP2 CCT2 ATP6V1D AAMDC ATP5PD FARSB PDCD10 PTMA LLGL1 APOA1 CLIP1 NCK1 MEMO1 WASF2 CALML3 PAK4 EIF1 RHEB RAB27A STMN1 NXN CTSC PSMB8 IQGAP3 SLCO4A1 SNAP29 PTPN11 NAXD COL6A2 KRT77 MST1 BAIAP2 MAPKAPK2 FRK DTX3L PHKA1 VDAC1 ETFB LTBR BIN1 DDAH2 EEF1A1 PNPO PCDH1 CRTAP FN3KRP LIN7A ADSS2 SQSTM1 HS3ST1 M6PR COL1A1 QARS1 PLXNA2 CSNK2A1 RPS4X NLGN1 NOL3 EIF4H ARHGAP12 IRGQ NHERF1 ZC3HAV1 RPL13A MARK2 FGFR1 ITGB1 TMEM9B EPB41L1 PHLDA3 IGFBP4 SLC16A1 KIRREL1 MST1R HBA1 COL7A1 RNF126 CHORDC1 APOE PHLDB1 CD109 GUCY1B1 CDC16 KRIT1 GNG5 SLC4A7 SLC1A4 GMPR2 TM2D2 NAPG DSP PRKCQ PSMC5 ACSL1 IAH1 C8B LGR4 FLNC F3 ZFAND1 STRAP IFNGR1 TNFRSF1A DNAJB2 IPO11 ABHD14B S100A13 ZDHHC5 GPRIN1 ADISSP BTN3A2 APOB CDH16 H1-3 EIF3CL RPS15A IGSF1 PLEKHB2 RNF149 AP2M1 NUDC UGGT1 PGRMC2 SDK1 MARK3 CLTB LLGL2 SEPTIN6 NEK9 SEC14L2 RPSA RPL30 DCTN4 MINDY2 CDC50A TRPM4 RPS19 BASP1 FAS CSRP3 ARPP19 PCDH20 IFITM1 ARHGAP22 DCTD RPL18 PHKB PDZK1IP1 CHID1 TRAF7 SPRED1 HECTD4 SLC38A1 ALDH1B1 HARS1 PSMC4 BTN2A1 THSD4 SLK RPS3A ABCC5 SUCLG2 PCBP2 RPL32 SET PRMT1 ITGA6 UBE2L3 GRTP1 NAGLU ZC3HAV1L PAFAH1B3 PPP2R2A PLCD1 COPG1 ARHGEF7 VAPA CYB5B ITGB6 CHP1 TPBG H2BC21 RND3 UBA6 BCL2L12 PHACTR4 IGFBP3 KIFBP USP5 SNRPF ASMTL RPS28 RPS9 APC RELL1 ELOB CRYZL1 MIEN1 ANKIB1 RPL22 C2 ALDOC AP3B1 ARPC5 AHNAK2 TTC7A CBARP MEP1A PIP4P1 EPB41L2 RHBDF1 MGRN1 PRMT8 EPHA4 TOR2A FARP2 JCHAIN OARD1 ITGB4 WNT7B INAVA EIF3H CHMP2A TPT1 NOCT SLC12A2 PDIA6 L1CAM RELN KIF14 MARS1 WASHC5 TMEM222 HADHB SEPTIN10 TIMP1 SCEL TSTD1 HTRA1 RPS20 CEP89 TSPAN33 AMPD2 RALGPS2 NEXN PITPNB UBXN6 AK5 SCRIB DARS1 MBOAT7 LRRC1 PURB VPS33B CD99L2 PLAT RACK1 RPS8 PTPRF SKIC8 KDSR PPP1R14B TBC1D9B MXRA7 EIF3B PIR JOSD1 ITGA3 AAK1 RAB4A ARHGAP35 EFHD1 RAB20 KYAT3 SMURF2 CTBP1 TNS3 LRRC40 MAGED2 EVPL SCRN1 CPNE2 DECR1 KRT9 ACACA LIPH ENDOD1 SERPINE1 TARS1 TNFRSF10A UQCRH GSK3A FTH1 RAB1A ATP6AP2 BIRC5 LANCL2 DLG2 UACA CNNM3 PCDHGB4 WNT5A PRKAG1 SLC16A2 ARF5 SRA1 ZDHHC8 SAA4 EFNB1 DTNB YIPF6 PPL CHIC2 CDC42BPA SRGAP2 DMWD NAGK TWF1 RFFL PSMA4 RBBP9 RPL3 DYNC1I2 VDAC2 LRRFIP1 PTPN6 EVA1B CPPED1 COBLL1 LIFR PPFIA1 XPR1 ATP6V1A BCAM SOD2 ENPP2 ITIH4 MAPK1 TSN SNRPD2 ARL6 PLAC8 GPX4 GALE CCDC8 PRPF19 ALCAM MAP4K3 CCNY PLEKHO2 EIF3L DNAJC5 CANT1 TRAPPC3 ABI2 SYTL2 RIPK1 SMURF1 UROC1 ATP5F1B ABL1 SDC1 CYBRD1 ENSA CCT6A GET3 ADGRL2 PLPP2 PFN2 TXN2 DOCK9 PSMD1 OSTM1 TNFRSF10D SNRPD3 LPAR1 CXorf38 RAB3D TUBB6 ACADVL CFI DENND4C GDF15 UEVLD DRG1 UBA52 RPS23 BOLA2 SNX1 EXT1 PDIA4 PDZK1 TBC1D10B UBE2N EIF2S3 DAB2 PHLDB2 RPL36AL COL6A1 APRT MTMR12 BST2 PPP2R5E ZDHHC1 EFHD2 ROR1 SRPX CASP3 GCNT3 F11R CTSD CXCR4 LFNG MACF1 ATP5F1A SLC12A7 RBBP7 MPP7 IL4I1 MAMDC2 SULT1A1 ATP8B2 RPL24 HBA2 PLXNA3 SHB GLS PSMC3 CPNE1 GLO1 TMEM154 NSF ESYT2 AK4 PPIL3 AXL GRK6 CD46 LDLR ENOPH1 ASAP2 ATP6V1E1 LRRC8C VAV2 H4C1 TLR3 ABCB1 CETN2 NOTCH2 PUS10 RNASET2 SKIC2 PRKD2 H2AC21 VAPB SRGAP1 EFEMP1 RPE DIAPH2 FABP5 HNMT GYS1 CTNNAL1 HTATIP2 VPS16 ZNF185 CC2D1A CNBP TLNRD1 SKP1 SNX27 WDR26 STK11 PHGDH FBLN2 RPL19 EHBP1L1 CBL CPQ PELI2 ABCF1 SLC2A5 DDAH1 SHMT2 CAV2 ADAMTS1 TMEM169 KIAA1217 ITGA1 VPS37A ATL3 DSC2 RPL23 RPL10A SRC SLC20A2 XRCC6 ACVR1 FSTL1 CHD3 RPS25 SDC2 RDX CLINT1 TYK2 LTBP3 SPECC1 RELA SCAMP1 SPAG9 RHOBTB3 HECTD3 LRP1B LRCH3 TUFM MITD1 LAMA1 HSPE1 CHST14 RPS13 CAMK2A CDC37 TSPAN8 POLR2H RIPK4 RPL7A PLD2
